Paper: PMC12104787
Gene lists read by software from the paper's tables and supplementary files (Rummagene). Names were converted to human gene symbols, whatever the organism studied; row order is not kept.

Column: RDA-60-e70080.nxml-TABLE_1-Gene_1
Genes (6): PTGS2, RPL19, PTEN, FOXO3, ACTB, PGR
